Gene lists read by software from the paper's tables and supplementary files (Rummagene). Names were converted to human gene symbols, whatever the organism studied; row order is not kept.

Genes (6): BAG6 C6orf47 CLIC1 GPANK1 MSH5 PRB3
Column: BMRI2023-5583286.nxml--Groups
Caption: rats were also randomly divided into seven groups (n = 6) as presented in **Table 1**  The design of experimental groups and treatment optionsG1G2G3G4G5G6G7

Paper: PMC10774005
